Paper: PMC2916850
Gene lists read by software from the paper's tables and supplementary files (Rummagene). Names were converted to human gene symbols, whatever the organism studied; row order is not kept.

Column: pgen.1001051.s005.xls-Table_S3-Unnamed_1
Caption: and estimated to cover approximately 85% of the known SNPs in HapMap phase 2 (**Table S3**)  Chromosome 5, 6, and 15 SNPs genotyped.(0.04 MB XLS)  Click here for additional data file
Genes (7): CHRNA3 CHRNA5 CHRNB4 CLPTM1L PSMA4 TERT TRIM27
